Paper: PMC8008643
Gene lists read by software from the paper's tables and supplementary files (Rummagene). Names were converted to human gene symbols, whatever the organism studied; row order is not kept.

Column: 12920_2021_935_MOESM1_ESM.docx-0-ABCA4
Caption: m, Germany. A customized panel (MyGenostics Inc., China) capturing 463 known genes (Additional file **1**)  Additional file 1. Supplementary material of tables and figures
Genes (57): POMT2, SPP2, XYLT1, TTC8, DR1, INVS, CFHR1, AHR, MCOLN1, ANO5, HPS6, RP2, TULP1, CCT2, RAB28, MKS1, RGS9, ARL6, B9D1, SLC38A8, ADAM9, GUCA1A, SIX5, PLEKHA1, COL8A1, RBP4, LRPAP1, KATNIP, PEX14, CX3CR1, PCARE, PDE6G, ERCC2, TMEM126A, TPP1, EYS, NYX, CEP250, FXN, GNB3, OPN1MW2, PRPF31, CST3, NPHP3, LARGE1, NAT8, IFT43, CNGB3, TEAD1, CLN5, SALL2, BLOC1S6, PEX6, CA4, HGSNAT, BBS4, VEGFA

Column: 12920_2021_935_MOESM1_ESM.docx-0-ABCB6
Caption: m, Germany. A customized panel (MyGenostics Inc., China) capturing 463 known genes (Additional file **1**)  Additional file 1. Supplementary material of tables and figures
Genes (57): IFT54, PEX7, B9D2, HK1, RP9, PEX16, KIAA0586, SAMD11, PRPF4, LYST, TYR, IQCB1, TMEM138, FAM161A, ARMC9, OAT, AIPL1, BBS5, AP3B1, COL9A1, MLPH, GUCA1B, OPN1SW, NPHP4, ERCC3, NBAS, GNPTG, FZD4, TTLL5, CFHR3, CDH23, RCBTB1, MERTK, PON1, CEP290, XYLT2, CNNM4, BMP4, ADAMTS18, SLC39A5, CABP4, DRAM2, PLK4, CYP4V2, PCDH15, HSPA5, CLN6, IFT74, CTC1, SIX6, TENM3, RABGGTA, VHL, PDE6H, RGS9BP, LCA5, STRA6

Column: 12920_2021_935_MOESM1_ESM.docx-0-ABCC6
Caption: m, Germany. A customized panel (MyGenostics Inc., China) capturing 463 known genes (Additional file **1**)  Additional file 1. Supplementary material of tables and figures
Genes (57): SLC19A2, PCYT1A, PRPF6, CEP41, TREX1, NDP, PON3, ITGA2B, ERCC4, FBLN5, MPDZ, DHCR7, RPE65, GUCY2D, PEX19, AKT3, SCO2, CNOT9, HMCN1, GDF3, LRAT, SLC45A2, OCA2, ADAMTSL4, YAP1, SUFU, BAP1, KIAA1549, GPR143, CTNNA1, DTHD1, RD3, TTPA, MFN2, NR2E1, COL9A2, C1QTNF5, TMEM216, PDZD7, CFHR4, BBS7, VPS13B, CACNA1F, AP3D1, HTRA1, PMPCA, CLN8, IFT81, TYRP1, RABGGTB, PGK1, CDH3, ARMS2, OR2W3, RHO, TIMP3, LZTFL1

Column: 12920_2021_935_MOESM1_ESM.docx-0-ABCC6P2
Caption: m, Germany. A customized panel (MyGenostics Inc., China) capturing 463 known genes (Additional file **1**)  Additional file 1. Supplementary material of tables and figures
Genes (57): MTHFR, TMEM231, MAK, SLC24A1, ITGB3, IGFBP7, NR2E3, ALDH1A3, CFI, ZNF408, COL11A1, CPLANE1, DHDDS, ARSG, RDH11, BBIP1, IDH3B, PEX2, PPT1, APOE, CEP78, RAX, SDCCAG8, RIMS1, OTX2, TTR, CACNA2D4, TINF2, HMX1, MFRP, PEX1, GDF6, GPR179, PNPLA6, SLC7A14, LRIT3, C2, ADGRA3, GUSB, TRIM32, BBS9, RPGR, DTNBP1, CTNNB1, VSX2, ERCC5, PGR, PRPF8, CLRN1, OFD1, UNC119, PDCD2, NEK2, TBK1, KIF11, CDHR1, FBN2

Column: 12920_2021_935_MOESM1_ESM.docx-0-ABHD12
Caption: m, Germany. A customized panel (MyGenostics Inc., China) capturing 463 known genes (Additional file **1**)  Additional file 1. Supplementary material of tables and figures
Genes (57): CEP104, PRPH2, IFT38, NR4A3, SLC24A5, KIF7, CERKL, EFEMP1, OPA1, IDUA, C3, SEMA4A, SNRNP200, RLBP1, GGCX, FKRP, TRNT1, TMEM237, MTTP, TUB, COL11A2, PEX26, MAN2B1, RAX2, LRMDA, BCL10, ALDH3A2, RDH12, CHM, TLR3, ARHGEF18, MFSD8, WDPCP, CRB1, PRCD, HARS1, PDE6A, HPS1, GPR34, ITM2B, ASRGL1, USH1C, IMPDH1, BBS1, DHX38, PEX10, ERCC6, POC1B, RPGRIP1, ZNF423, PHYH, CTNS, CAPN5, TCF7L2, P3H2, NEUROD1, ADGRV1

Column: 12920_2021_935_MOESM1_ESM.docx-0-ACBD5
Caption: m, Germany. A customized panel (MyGenostics Inc., China) capturing 463 known genes (Additional file **1**)  Additional file 1. Supplementary material of tables and figures
Genes (56): ERCC8, RPGRIP1L, ADIPOR1, CRX, CTSD, PANK2, PRDM13, USH1G, ALMS1, GRK1, SOD1, WDR19, PIBF1, RB1, CIB2, COL18A1, PEX3, TRPM1, ELOVL4, ROM1, GMPPB, PRPS1, SGCD, ARL13B, RDH5, IMPG1, MVK, PDE6B, BEST1, JAG1, PEX11B, MANBA, TMEM67, DMD, ZNF513, NINL, OPA3, POC5, TLR4, HEXA, IFT140, NRL, HPS3, BBS10, CASR, LRP2, ATF6, CEP120, CFAP410, FKTN, KIZ, C5AR2, TCTN1, TUBB4B, SLC25A15, CNGA1

Column: 12920_2021_935_MOESM1_ESM.docx-0-ACE
Caption: m, Germany. A customized panel (MyGenostics Inc., China) capturing 463 known genes (Additional file **1**)  Additional file 1. Supplementary material of tables and figures
Genes (57): CNGA3, CEP164, IMPG2, RBM33, CC2D2A, ZNF644, ANGPT2, DNAJC5, PDE6C, FLVCR1, TMEM98, MAPKAPK3, BHLHE23, PEX5, IFT172, GRM6, LRP5, RP1, EMC1, SHH, TCTN2, OPN1LW, PEX12, ARL2BP, WFS1, PRSS56, CTSF, KCNJ13, EXOSC2, POMGNT1, ATOH7, REEP6, PROM1, COL2A1, KLHL7, GNAT1, PAX2, NUB1, HPS4, SLC26A4, TUBGCP4, NMNAT1, MYO5A, RS1, CFB, PITPNM3, BBS12, AGBL5, CLDN19, TSPAN12, CSN3, MITF, CFAP418, SOD2, USH2A, TLR6, HEXB

Column: 12920_2021_935_MOESM1_ESM.docx-0-ACO2
Caption: m, Germany. A customized panel (MyGenostics Inc., China) capturing 463 known genes (Additional file **1**)  Additional file 1. Supplementary material of tables and figures
Genes (56): FSCN2, CNGB1, CLN3, EYA1, DPP3, VCAN, MKKS, CCDC28B, RGR, GRN, INPP5E, BBS2, AHI1, IFT27, SAG, POMT1, PDE6D, PEX5L, PAX6, HFE, RP1L1, LAMA1, TUBGCP6, TCTN3, KCNV2, ARL3, LRP6, PRPF3, SPATA7, BLOC1S3, PLA2G5, C9, RBP3, NPHP1, ENPP1, NXNL1, WHRN, TOPORS, MYO7A, COL4A1, PEX13, OPN1MW, RAB27A, SLC38A1, ANGPT4, TTC21B, MC1R, CEP19, CFH, TMEM107, ATXN7, CSPP1, CWC27, HPS5, GNAT2, SHOX

Column: 12920_2021_Article_935.nxml--Gene
Caption: The transcript RefSeq number was obtained from the Ensembl database (http://asia.ensembl.org) (Tables 1 and **2**)  General situation of families with likely pathogenic mutations or related mutations of undetermined significanceUSH2A1322194USH1C15BBS21LRP518ABCA4RS1GPR143FBN2
Genes (8): ABCA4, LRP5, GPR143, FBN2, RS1, USH1C, USH2A, BBS2
